Gene lists read by software from the paper's tables and supplementary files (Rummagene). Names were converted to human gene symbols, whatever the organism studied; row order is not kept.

Genes (128): GLI1, SP1, POR, ESR1, HNF4A, MYOD1, FOXO3, SPP1, TSC2, DMD, NOS2, CTNNB1, MEF2D, TNF, SREBF1, PTCH1, CEBPB, NRG1, MAPK8, CRX, CD38, LIF, CD40LG, PGR, SOX4, IL1A, HOXA10, GTF2IRD1, SCAP, TP53, OSM, MAP4K4, SMAD4, MAP3K8, AKT1, RXRA, GATA3, RB1, VEGFA, MYOCD, SHH, SREBF2, MFSD2A, ARNT, CSF2, KDM5B, SIRT1, TET1, HMGA1, PPARG, LEP, PSEN1, GUCY2F, STAT3, MEF2C, MRTFA, PPARD, IKBKB, ERBB2, THRB, IGF1, MYC, HRAS, IL10, INHBA, PPARA, PRDM1, TBX5, SMARCA4, NFE2L2, IRS1, HGF, PPARGC1A, IL5, NKX2-3, JUN, HIF1A, KDM5A, HIPK2, BDNF, INSR, PIK3R1, PLA2G10, INS, F2, EPAS1, SMTNL1, MTOR, FGF2, SNAI1, CREB1, GATA4, HNF1A, PRL, ESR2, IL4, CNTF, FOXA2, TGFB1, OTX2, STAT1, IFNG, IL1B, RHO, EGR2, FOXO1, IGF1R, PPARGC1B, COL6A1, ETS1, ESRRA, EGFR, CEBPA, AR, KRAS, CASZ1, SRF, NR3C1, ICMT, TCF7L2, UCP1, IL15, ATF4, TRH, TGFBR2, IL6, EGF, PTH
Column: 41598_2020_59502_MOESM4_ESM.xlsx-Sheet0-Table_S3_IPA_predicted_upstream_regulators_in_response_to_FL_and_each_waveband_exposure_in_zebrafish_brain
Caption: Supplementary Table 3

Genes (154): HNF4A, COL6A1, TNFRSF12A, IFNA2, JUN, CASZ1, MSTN, SREBF1, IRF5, MYD88, THBS4, TNF, PTGER4, SIRT2, TET2, ADIPOQ, SREBF2, NEDD9, STAU1, SAMSN1, IFNA4, PRKCD, CD40, PRDM1, GATA4, SIM1, MAVS, APP, F2, PPARGC1A, IFNAR1, TLR4, TLR9, IL6, SCAP, PPARG, APOE, FADD, IL5, IKBKB, MEF2C, IRF1, CHUK, SHC1, MYF6, LEP, IL4, INSIG1, CYP51A1, IL1A, ARNT2, FGF10, PAF1, DOCK8, BHLHE40, IL13, HGF, EZH2, SKI, MYOCD, WNT11, HRAS, RELA, SPI1, CSF2, IFNB1, FOXO4, NOS2, KRAS, TBX5, BMP2, MAPK1, DNMT3B, CEBPB, ACKR2, SP1, MEF2A, NFATC2, IRF8, STAT1, HNF1A, IGF1R, C3, SRF, PML, IRF7, CCN1, FOXA2, TNFSF11, IL27, ANGPT2, TP53, ELK1, INSR, SOX2, S100A9, CYP2E1, PPARGC1B, POR, SMARCA4, WT1, VEGFA, SMAD4, IL1B, NR3C1, IRF3, EDN1, NR1I2, SMAD7, TGFB1, GATA6, ESRRA, GSK3B, PPARA, EGR1, ABCA1, PRL, STAT5B, SYVN1, SASH1, MYOD1, MYC, OSM, PELP1, TGM2, SMARCB1, RB1, ETS1, NPPB, CXCL12, SIRT1, IFNL1, ACOX1, CD40LG, IFNG, SMTNL1, DMD, KDM5A, LMNB1, SOX4, STAT3, CD38, RIGI, TNFSF12, TICAM1, ATP7B, HAND2, AR, GLI2, KMT2D, TLR3, FGF2, SP3, IL10RA
Column: 41598_2020_59502_MOESM3_ESM.xlsx-Sheet0-Table_S2_IPA_predicted_upstream_regulators_in_response_to_FL_and_each_waveband_exposure_in_zebrafish_skin
Caption: Supplementary Table 2

Genes (55): SRF, TNFRSF11A, NFKB1, TNF, IFNGR1, GATA4, IL1B, IFNE, RICTOR, MMP9, ATP7B, MYOCD, HIF1A, KMT2D, DNMT3A, RELA, HAND2, HNF4A, XBP1, PPARGC1A, PPARG, STAT6, PPARA, HEY2, NR1H4, TBX5, CREB1, IFNAR2, FOXO1, SMARCA4, JAK1, RARA, IFNG, ATF6, TNFSF10, MYCN, KDM5A, LEP, IFNB1, STAT5B, STAT3, GATA1, DNMT3B, HNF1A, EPAS1, CEBPA, MEF2C, ERN1, HIPK2, IFNA2, RHOA, APLN, GATA6, STAT4, TNFRSF17
Column: 41598_2020_59502_MOESM5_ESM.xlsx-Sheet0-Table_S4_IPA_predicted_upstream_regulators_in_response_to_FL_and_each_waveband_exposure_in_zebrafish_liver
Caption: Supplementary Table 4

Genes (37): IL1A, NFE2L2, IL5, CREB1, FOXA2, TGFB1, PRL, PPARD, PPARGC1B, TGFBR2, SMAD4, MEF2C, TP53, MTOR, MYC, AR, PRDM1, AKT1, F2, IFNG, EGFR, PPARGC1A, CD38, GATA4, IL10, IL1B, PPARG, IL4, STAT3, OSM, RXRA, STAT1, PPARA, TNF, SPP1, ERBB2, IL6
Column: 41598_2020_Article_59502.nxml--Upstream_Regulators
Caption: FL induced inflammatory and immune responses (Table S3); including IL1B and TNF. In total, **2**  The FL induced regulators were primarily observed following two discrete wavebands of light (300–350 and 500–550 nm)Tgf betaTGFB1TNFMYCInsulinIFNGNFE2L2IL10HdacIL4STAT1PPARARXRAIL1TGFBR2PPARGC1AERBB2IL6OSMPPARGC1BPPARDP38 MAPKMEF2CAKT1CREB1STAT3IL1BPPARGERK1/2MTORSMAD4PRDM1F2CD38FOXA2IL5EGFRPkc(s)PRLTP53SPP1GATA4AR

Paper: PMC7039929
